Paper: PMC3868635
Gene lists read by software from the paper's tables and supplementary files (Rummagene). Names were converted to human gene symbols, whatever the organism studied; row order is not kept.

Column: v1.xml-Table_1-Gene_symbol
Genes (28): ADM BCL2 BIRC5 BNIP3L CA9 EDN1 GPR157 KCTD11 LDHA LOX MXI1 NDRG1 PBOV1 PDK1 PGF PGK1 POU5F1 PTPRB RAB42 SERPINE1 SLC2A1 SPAG4 TGFA TMC8 TNS1 TRPC6 TWIST1 VEGFA
